Paper: PMC7862630
Gene lists read by software from the paper's tables and supplementary files (Rummagene). Names were converted to human gene symbols, whatever the organism studied; row order is not kept.

Column: 41418_2020_Article_697.nxml--Gene
Caption: and intracellular signaling to control various aspects of stem cell maintenance, differentiation, and development [**1**]  DUBs whose mutations underlie developmental diseasesAMSHUSP7USP9XOTUD5OTUD6BOTUD7AUSP27XALG13
Genes (8): STAMBP, OTUD6B, USP9X, ALG13, OTUD7A, OTUD5, USP7, USP27X
